Gene lists read by software from the paper's tables and supplementary files (Rummagene). Names were converted to human gene symbols, whatever the organism studied; row order is not kept.

Genes (5): CD44 CXCR4 KIT PECAM1 PROM1
Column: 2162-3619-2-16.nxml--Cell_line_marker
Caption: Interestingly, CD**1**  FACS analysis of the stem cell related markers in the 4 lung cancer cell linesCD133CD44CXCR4Ber-EP4CD117CD31VEGF R2

Paper: PMC3734134
